Gene lists read by software from the paper's tables and supplementary files (Rummagene). Names were converted to human gene symbols, whatever the organism studied; row order is not kept.

Genes (9): RSPO3, CIDEA, SPATA3, ARC, APCDD1, PSMB10, DAPK2, IGFN1, IQCJ-SCHIP1
Column: elife-75631-fig5-data1.xlsx-Sheet1-Statistics
Caption: Figure 5A.Table for NPAS4-mediated genes

Paper: PMC9925055
